Paper: PMC3868519
Source: Rummagene, which extracts columns of genes from supplementary tables. Genes are given as human symbols even where the study used another organism, and not in the table's order.

Column: pntd.0002599.s002.doc-0-Unnamed_0
Caption: 24 biomarkers in HFMD patients were not significantly different from those of control patients (**Table S1**)  Immune biomarkers whose levels in serum samples of HFMD patients were not significantly different from those of control patients.(DOC)  Click here for additional data file
Genes (14): CCL2, CCL5, CXCL10, CXCL9, ICAM1, IL10, IL13, IL17A, IL18, IL4, IL5, IL7, IL9, LIF
